Source: Rummagene, which extracts columns of genes from supplementary tables. Genes are given as human symbols even where the study used another organism, and not in the table's order.

Genes (8): RHO PRCD RP1 PRPF31 USH2A MERTK RPGR EYS
Column: pone.0296493.s004.docx-0-Causative_gene
Caption: summarized in Table 3. The genetic mutation of each patient was described in the **S1 Table**  List of gene mutations associated with retinitis pigmentosa.(DOCX)  Click here for additional data file

Paper: PMC10760661
